Paper: PMC5118207
Gene lists read by software from the paper's tables and supplementary files (Rummagene). Names were converted to human gene symbols, whatever the organism studied; row order is not kept.

Column: MGG3-4-624-s001.docx-1-Genes
Caption: Figure S1. Chromatograms of all eight CARD10 mutation carriers in the POAG cohort. Table S1. PCR primers for validation of CARD10 (NM_ 014550.3) variants by direct sequencing. Table S2. List of genes found on GWAS to be associated with POAG or endophenotype. Table S3. Summary of disease burden in genes near GWAS associated SNPs. Table S4. 86 randomly selected genes (Set 1 of 5). Table S5. 86 randomly selected genes (Set 2 of 5). Table S6. 86 randomly selected genes (Set 3 of 5). Table S7. 86 randomly selected genes (Set 4 of 5). Table S8. 86 randomly selected genes (Set 5 of 5)  Click here for additional data file
Genes (72): ABCA1 ABI3BP ABO ADAMTS8 AFAP1 AKAP13 ARID5B ASB7 ATOH7 ATXN2 BANP BCAS3 BMP2 CARD10 CDC42BPA CHEK2 CHSY1 COL4A3 COL5A1 COL8A1 COL8A2 DCAF4L2 DHRS3 DUSP1 EFEMP1 ELOVL5 ELP4 EXOC2 F5 FLNB FNDC3B FOXO1 GAS7 GLT8D2 GMDS GPR15 HORMAD2 HSF2 IBTK KPNB1 LPAR1 LRRK1 MPDZ MVB12B NFIB NR2F2 NR3C2 NUP160 PLCE1 PMM2 PTPRJ RAPSN RARB RERE RFLNA RPAP3 RXRA SALL1 SMAD3 SRBD1 TENT5A TIPARP TJP1 TMCO1 TMEM248 TMTC2 TRIB2 TRIOBP USP37 VKORC1L1 ZNF469 ZNRD2

Column: MGG3-4-624-s001.docx-2-Gene
Genes (86): ABCA1 ABI3BP ADAMTS6 ADAMTS8 AFAP1 AKAP13 ARHGAP20 ARID5B ASB7 ATOH7 ATXN2 BANP BCAS3 BMP4 CARD10 CAV1 CAV2 CDC42BPA CDC7 CDKN2A CDKN2B CHEK2 CHSY1 COL4A3 COL5A1 COL8A1 COL8A2 CWC27 DCAF4L2 DDHD1 DHRS3 DUSP1 EFEMP1 ELOVL5 ELP4 EXOC2 F5 FGF9 FLNB FNDC3B FOXC1 FOXO1 GLCCI1 GLT8D2 GMDS GPR15 HORMAD2 HS3ST3B1 HSF2 IBTK ICA1 KCNMB2 KPNB1 LCN12 LPAR1 LRRK1 MPDZ MVB12B NFIB NUP160 PLCE1 PMM2 PTPRJ RAPSN RARB RERE RFLNA RPAP3 RXRA SALL1 SGCG SIX6 SRBD1 TENT5A TGFBR3 TIPARP TJP1 TMCO1 TMTC2 TRIB2 TRIOBP TXNRD2 USP37 VKORC1L1 ZNF469 ZNRD2

Column: MGG3-4-624-s001.docx-3-Gene
Genes (85): A1CF ADAMTS13 AHCTF1 ANKMY1 ANO8 ARL14 ATAD5 ATR BEST3 BTNL9 CADPS2 CBR3 CCDC18 CCKBR CCL5 CEMP1 COG3 DAB1 EFCC1 EHMT2 ENAM ERP27 ERVV-2 FAM186B FBXO3 FDX1 FIRRM FRAS1 GBE1 GSTA1 HFM1 HHIP HRNR IFI30 ITGAE KDELR1 KDM3B L3MBTL1 LDLRAP1 LPO LRRC1 MAPK9 METTL21A MRPL19 MSMB MTMR10 MX1 NIP7 NOP14 NOTCH1 NR2E1 OPLAH OPN3 OR10A5 OR6C4 OVGP1 PAQR4 PARP12 PARP8 PMPCB POFUT3 PRR14 RBFA RETREG2 RNF26 RPS6KB2 RUSF1 SCN8A SGCB SGPL1 SLA2 SLC15A5 SLC34A2 SYCE2 TAF1D TCF3 TMEM198 TRAF7 TST WDR31 WDR91 ZCRB1 ZNF296 ZNF649 ZPBP2

Column: MGG3-4-624-s001.docx-4-Gene
Genes (86): ACOT4 ADCK2 ADTRP ALPG AOC2 APOL1 ARHGAP25 ATAT1 ATRNL1 BMP5 BNIPL BRD1 C16orf96 CABIN1 CARD19 CCDC159 CCIN CCNL1 CDCA8 CDK20 CES4A CFAP263 CFAP61 CHL1 CHP1 COLEC12 COXFA4L3 DAZAP2 DEFB132 EHD3 EPS15L1 FAM117A FAM193B FAXC FBXL14 GTF2H1 HAT1 HEATR5A HM13 HOXC8 IKBKE ING2 INSYN2B ITGBL1 KARS1 KRT71 LIG3 LMTK1 NEK10 NHP2 NIPSNAP3A NISCH NUCB2 NUP88 ODAPH OR10H2 PDCD11 PINX1 PPP1R16A PRMT3 PRR14 PRSS41 RECQL4 RHCE RPL7A SORBS1 SPHK2 SPON2 STK33 TARS3 TCAIM TCHH TGFB2 TRAF7 TRAPPC9 TRIM63 TSLIG1 TSPAN1 TXNRD3 ZFR2 ZNF286A ZNF560 ZNF664 ZNF786 ZNF829 ZNHIT3

Column: MGG3-4-624-s001.docx-5-Gene
Genes (85): AARSD1 ABCA1 ACSL1 ADGRB3 AHSG ARHGAP29 ARPC4-TTLL3 BRINP3 C2 C2CD4B CDH16 CDH18 CFHR2 CLASP1 CTNNA3 CTNNBL1 DPYSL5 EARS2 EIF3B FKBP3 FLCN FSD1 FZD6 GALNT18 GDF6 GJB7 GNB1L GPC5 GPR3 GSTP1 GUSB GZMH HINFP HMMR HYCC1 IGSF5 IL17RD KIF3B KIT KPRP KRTCAP2 LRRFIP2 LUC7L MAP4K2 MAPK3 MED10 MICOS10 MORC2 MUS81 N4BP1 NDRG3 NDUFB6 NEFH NEXN OR4Q3 OTUD3 P4HA2 PDP2 PLPP1 PRLHR PTF1A PYGO2 PZP RAD54L RHBDD1 RYR3 SCUBE1 SLC34A3 SLC41A1 SLC7A4 SLFN12L SMYD1 SRL SYT10 TALDO1 TARBP2 TAS2R16 TBC1D32 TBXA2R TCTN2 TLCD2 TOMM20L TPRN TRIL UTP14C

Column: MGG3-4-624-s001.docx-6-Gene
Genes (85): ABCC9 ACOT6 ADD2 ADORA3 AFF1 ANAPC16 ANKRD46 APOBEC3G ARRDC5 ATP6V1D BMP3 CAPRIN2 CBS CCDC183 CD200R1L CD27 CFHR1 CLN6 COBL CRYZ DAB2IP DES DHRS1 DLGAP4 DMAC2 DRAXIN ELF3 ELOA2 ENDOD1 ENTREP3 EPCIP FLG2 GFI1 GNB1L GPR21 H4C3 HEATR6 HIF3A IKZF2 KCTD18 KIF22 LCN10 LINGO2 LRTM3 MIDN MMP11 MPIG6B MROH9 MSRB2 N4BP2L1 NAT14 NINJ1 OR4S1 OR5D18 PDE9A PGK2 PIGM PLAC9 PLXNA2 PRKACG PTH2R RARB REM2 RETNLB RHOU RSKR SDR42E1 SERPINI2 SIGLEC15 SIT1 SLC13A4 SLC5A7 SLFNL1 SNX33 TARS2 TDRD5 TRPA1 TSKU TTC39C UTP25 WDR83 XPC ZC3H12A ZFYVE16 ZNF836

Column: MGG3-4-624-s001.docx-7-Gene
Genes (84): ABCC1 ABCC5 ADAMTS15 ALDH18A1 ARHGAP9 ARL6IP6 ASB3 BIVM-ERCC5 C1orf115 C1orf159 C2CD3 C6 CACNA2D2 CAMSAP3 CDK4 CFAP210 CHRNA2 COL27A1 COL6A5 CPLANE2 DHX37 EEF2 ENDOU EPHB2 ERICH3 FAM107A FAM3B FBXL13 FBXL6 FBXO24 FPGT FRY GABBR1 GPSM3 H2AZ1 HSPA4 IFNAR2 IL17A INVS ITGB3BP KBTBD13 KRTAP26-1 KRTAP5-9 LAMA2 LAPTM4B LIPJ LRCOL1 MEIS2 MTA1 MYBPC2 NOL12 NUB1 OR1C1 OR1S1 OTX2 PFKFB4 PLA2G10 POLR2I RCBTB2 RHOB RPAIN RTCA SAP30L SCN11A SCN7A SERPINI2 SETMAR SIGLEC6 SIN3B SIX4 SKIC3 SLC25A23 SMYD4 SULT4A1 SYCN TBC1D2 TEP1 TTC39C UGT2A1 VPS33B YWHAQ ZBTB8B ZFYVE19 ZNF846
